Source: Rummagene, which extracts columns of genes from supplementary tables. Genes are given as human symbols even where the study used another organism, and not in the table's order.

Genes (14): COL1A1, FN1, UXT, HYAL1, HYAL2, VEGFD, HAS2, MMP1, TGFB1, VEGFC, VEGFA, B2M, HAS3, ACTA2
Column: LARY-131-E547.nxml--Gene_Symbol
Caption: performed in technical triplicates as described previously. 15 Primer sequences are provided in Table **I**  Primer sequences used for RT‐qPCRACTA2B2MCOL1A1PTGS2/COX2FN1HAS2HAS3HYAL1HYAL2MMP1TGFB1VEGFAVEGFCVEGFDUXTGene SymbolPTGS1/COX1

Paper: PMC7818424
